Paper: PMC10095970
Source: Rummagene, which extracts columns of genes from supplementary tables. Genes are given as human symbols even where the study used another organism, and not in the table's order.

Column: v1.xml-Table_1-Gene
Genes (23): ATP8B2 DDX60L FGGY FOXA1 GIPC1 HYOU1 IGSF5 LBX1 LDHAL6B MCM5 MED16 MICAL2 NCLN NUDCD1 PLCG2 POMGNT2 RALGDS SERINC2 SLC39A3 TAS2R31 TBC1D32 WASHC4 ZC3H12D
